Gene lists read by software from the paper's tables and supplementary files (Rummagene). Names were converted to human gene symbols, whatever the organism studied; row order is not kept.

Genes (44): IGFBP4 CHAC1 PLAU F3 PCDHGA11 GPX3 APBB1IP H4C6 ZNF518B CLU AR TNFRSF11A COL5A2 PDE1C PGM2 TMEM47 TCF4 PKP1 CDH4 ITGA4 CAV2 BCHE GFRA1 FBXO32 RTL8B XYLT1 SHROOM4 TNFRSF21 LAMA4 PDPN HERC3 FAM174B RGS4 CYGB SYTL3 DIXDC1 WNT7B UCHL1 S100A2 OXTR MLPH SMIM14 ZG16B TGM2
Column: v1.xml-Table_1-genes_up_regulated_with_gene_33_KO

Genes (34): HMSD DTNA ADGRE1 KRABD1 FGF1 GSTM1 ATP6V1A CD24 H4C9 MRGPRF PPP1R3C BDKRB1 CMSS1 TMEM40 TNFRSF9 ERBB3 AMPH GPR162 KRT34 ICAM1 SLC38A5 SLC29A3 ROBO1 PPARD NUPR1 TCEAL7 SEL1L3 ZEB2 CD83 GPNMB IL24 ADIRF HLA-DPB1 STON2
Column: v1.xml-Table_1-Unnamed_4

Genes (51): COL5A2 FBXO32 ZG16B DIXDC1 NUPR1 RGS4 ITGA4 SYTL3 GPR162 AMPH CHAC1 APBB1IP TNFRSF21 PCDHGA11 CLU S100A2 TNFRSF11A HERC3 ADGRE1 PDPN UCHL1 STON2 H4C6 LAMA4 IGFBP4 SHROOM4 ZEB2 TCF4 CAV2 CDH4 KRT34 MRGPRF PDE1C ROBO1 MLPH PPP1R3C CYGB GSTM1 ZNF518B GFRA1 PKP1 GPX3 H4C9 WNT7B GPNMB BDKRB1 PPARD SLC38A5 ICAM1 FGF1 TNFRSF9
Column: v1.xml-Table_2-Gene_symbol

Paper: PMC5562372
